Paper: PMC3075885
Source: Rummagene, which extracts columns of genes from supplementary tables. Genes are given as human symbols even where the study used another organism, and not in the table's order.

Column: NIHMS257464-supplement-2.xlsx-TABLE_S3-Unnamed_1
Genes (155): ABCC8 ABCE1 ACIN1 ACSBG2 ADAM18 ADGRB3 ADGRL3 AKAP13 AKTIP ALOX15B AMY2A ANKDD1A AQP7 ARAP2 ARHGAP11A ASB18 CCNA1 CCT8 CD1E CDCA2 CEP170 CEP250 CES1 CHAMP1 CHD1 CHD5 CHSY1 CLCN5 CLSPN CNGB1 CNOT1 COL11A2 COL5A1 COP1 CPVL CR1 CSNK2A1 CTH CUL3 DCTN4 DGUOK DICER1 DMRT1 DMRTA1 DMXL1 DNER DOCK6 DRD5 DSG2 DTNA ECEL1 EP300 EVC FAM193A FGD5 FIGNL1 FLNC FNBP1 FREM2 FRYL GARIN5A GHSR GPC6 GRM5 H6PD HDAC9 HLA-DRB1 HRC HSP90AB1 HSPA2 HSPA5 HSPG2 ICE1 IGFN1 IL18R1 JAK1 KCNJ12 KCNQ3 KCNT1 KDM4E KIFC1 KLHL6 KPNB1 KRT5 LAMC1 LILRB3 LRRC41 MAP4K4 MASP2 METAP2 METTL17 MGAM MTHFD1 MTMR11 MUC2 MUC20 MUC4 MUC6 MYH3 MYO18B MYO3A NAT10 NBEAL1 NCOR1 NEFH NF1 NME6 NOX3 NPHP4 NUP58 OGN OR1L6 OR2L8 OR8G1 ORC1 PABPC5 PBRM1 PCDH15 PDCD11 PKD2L1 POLR3A PPP2R2B PRDM2 PRKCI PYHIN1 RNF183 SASH1 SLC26A9 SLC6A17 SOCS7 SPAG17 SPOP SPTA1 SRGAP3 SRSF11 STK11IP TBXT TEX11 TIFAB TM6SF1 TNR TRIM55 TUBAL3 UBE2O UGGT1 USF1 USP40 WBP4 WDFY4 WRAP53 ZDBF2 ZIC4 ZNF148 ZNF407 ZNF646

Column: NIHMS257464-supplement-2.xlsx-TABLE_S4-Unnamed_1
Genes (6): ADRM1 ANK3 OR51T1 PTEN USP36 ZNF14

Column: NIHMS257464-supplement-2.xlsx-TABLE_S5-Unnamed_11
Genes (426): AADAT ABL1 ABLIM3 ABRA ACMSD ACO1 ADAMTS5 ADAMTS9 ADCY8 ADGRG1 ADGRL3 ADGRL4 ADGRV1 AGL AGPAT4 AHCYL2 ALCAM ALG6 ANKAR ANKRD20A1 ANO3 ANXA5 APOB ARAP2 ARHGAP15 ASB3 ASPH ASTN1 ATAD1 ATG4C ATOSB ATP1A4 ATP6V0D2 ATP6V1G3 ATPSCKMT ATXN7 AUTS2 AVL9 B3GALT1 B3GALT2 BAGE3 BAZ1B BCAP29 BCL7B BICD2 BMPR1A BNC2 BRINP3 BRMS1L C11orf71 C1orf185 C3orf52 C8orf34 CA8 CACNA1D CACNA1E CACNA2D1 CACYBP CADM1 CADM2 CADPS2 CALB1 CAPZA2 CAV1 CBLN2 CCDC171 CCDC178 CCDC33 CCDC85A CCDC88A CCND1 CCNG1 CD200R1L CD48 CDC14C CDC73 CDH10 CDK2AP1 CENPC CENPL CEP128 CETN3 CFAP43 CHD1 CIITA CLEC16A CLU CLVS1 CLVS2 CNBD1 CNDP2 CNGB3 CNTN4 CNTN5 CNTNAP2 COBL COL26A1 COP1 CRB1 CRBN CRIM1 CRIP2 CSMD3 CSNK1A1 CTNNA2 CTNNA3 CUL3 CUX1 CWF19L2 CXADR CYB5A CYP7B1 DCAF4L2 DCLK2 DCSTAMP DDR1 DDX18 DHX15 DIRAS3 DKK2 DMRT2 DNAH11 DNAJC18 DNM3 DPP6 DTHD1 DTNA DUSP19 DUSP4 EBAG9 ECPAS EDIL3 EMC2 ERG ESRRG EXOSC7 FAM171B FAM9B FASTK FBLIM1 FBXL7 FBXO33 FGF9 FGGY FLT1 FOXJ3 GADD45A GALR1 GAP43 GBA3 GBE1 GC GCG GDAP1 GLCCI1 GLI2 GNAI1 GPC3 GPR156 GRID1 GRM8 GTF2E1 GTF2E2 GUCY2F GYPB GYPC HDAC1 HGF HMGB1 HNF4G HNMT ICA1 IFIT1 IFT88 IL12RB2 IL7 IMPA1 IMPG1 IPMK IRAK1BP1 IRX3 ITGAV ITGB3BP JRKL KANK1 KATNAL1 KCNB2 KCND2 KCNK12 KCNT2 KCNV1 KHDRBS2 KIF4B KLF5 KMT2C KYNU LACTB2 LIG4 LIMD1 LMX1A LNPEP LRBA LRFN5 LRP12 LRP1B LRRC4C LRRTM1 LSMEM1 LYPLA1 MACF1 MAGI1 MAGI2 MAML2 MAP2K5 MAP2K6 MBD2 MBLAC2 MCTP2 MGAT5 MIPOL1 MIS18A MLXIPL MMP16 MNS1 MSN MTRFR MTRR MTUS2 MYL10 MYO16 MYOM3 N4BP2 NAALADL2 NALF1 NCAM2 NCKAP5 NDRG1 NECAB1 NEGR1 NETO1 NF1 NFIA NHSL3 NID1 NKAIN2 NLGN4X NOL4 NOX3 NR4A2 NR5A2 NRF1 NRG1 NRIP1 NXPH1 NXPH2 OR8B8 ORAI2 OXR1 PACRG PAG1 PARP1 PBX1 PCDH20 PCDH7 PCDH9 PCLO PCYT1B PDE1C PDE4B PELI1 PELO PEX2 PIK3CG PKIA PLA2R1 PLCL1 PLG PLGLB2 PLPP1 PLPPR4 PLXNA2 PNPT1 POT1 PPARGC1A PPP1R3A PRDM14 PRKAR2B PRKN PROX1 PRR20A PRSS12 PSME1 PSPC1 PTEN PTPRU PTPRZ1 PUM1 RAB1A RAB2A RAB7A RABGAP1L RAD54B RALYL RANBP17 RASEF RBMS1 REEP3 RFC1 RGS18 RIF1 RIMS1 RIPK2 RNLS RPL26L1 RPRM RREB1 RRS1 RSRC1 RSRC2 RUNX1T1 SAMD5 SAMTOR SCCPDH SCHIP1 SCIN SDHD SEMA3C SEMA3D SEMA5A SEPTIN7 SERBP1 SGCD SI SLC22A3 SLC25A33 SLC26A7 SLC30A7 SLC35A3 SLC60A1 SLC6A20 SLC7A13 SLCO3A1 SLITRK1 SLITRK5 SLITRK6 SLTM SMIM14 SMIM21 SNX18 SNX7 SP4 SPANXN1 SPATS2 SPICE1 SPOPL SPTBN1 STAC STAM2 STIM2 STMN2 STX7 STXBP5L SUN3 SUPT20H SUPT20HL2 SUSD5 SV2B SYNPR SYT4 TAAR8 TBK1 TBL2 TBX20 TBX3 TENM2 TENT5A TESK2 TFB1M TFEC TGFBR2 TGM4 THRAP3 THSD7A THSD7B TIMM21 TMEM132C TMEM168 TMEM229A TNS3 TP53 TRIM59 TRIQK TRPA1 TRPS1 TTC17 UBASH3B UBE2W UBE3D UGDH ULK4 UNC5D UPP1 USF3 USH2A VPS13D VWDE WWP1 XIRP2 XKR4 XKR9 XPNPEP1 YTHDF3 ZBTB10 ZC3H12A ZCCHC17 ZCCHC8 ZFPM2 ZIC1 ZMYM2 ZNF280D ZNF326 ZNF445 ZNF502 ZNF703 ZNF716 ZWINT

Column: NIHMS257464-supplement-2.xlsx-TABLE_S5-Unnamed_13
Genes (396): AADAT AASS ABHD13 ABL1 ABRA ACMSD ACO1 ADAM10 ADCY8 ADGRG1 ADGRL3 ADGRV1 AGPAT4 AHCYL2 ALCAM ALG6 AMFR ANGPT1 ANKAR ANKRD20A1 ANKRD46 ANKRD50 ANO3 AP3M2 API5 APOB ARAP2 ARHGEF12 ARX ASAP1 ATG4C ATP6V1C1 ATP6V1G3 ATP9B ATPSCKMT AUTS2 AVL9 AZIN1 B3GALT1 B3GALT2 BAGE3 BBS2 BNC2 BRINP3 C4BPA C7orf33 CA5B CACNA1D CACNA2D1 CADM1 CADM2 CADPS2 CALB1 CAPZA2 CAV2 CBLN2 CCDC178 CCDC82 CCDC85A CCNG1 CD48 CDH9 CDYL CENPC CEP128 CETN3 CFAP144 CGAS CH25H CHD1 CHODL CIBAR1 CLIC5 CLIP1 CLK3 CLVS1 CLVS2 CNBD1 CNIH3 CNTN3 CNTN4 CNTN5 COBL COL12A1 COL18A1 COL26A1 COL6A1 COX6C CPSF4L CRB1 CRIM1 CRPPA CSMD3 CTNNA2 CTNNA3 CUX1 CWF19L2 CXADR CXorf51A DDX18 DECR1 DEPTOR DGKB DKK2 DMRTA1 DNAJB9 DNM3 DPF3 DPP6 DTL DUSP4 DUSP5 EDEM3 EDIL3 EIF3H EN2 ENAH ERG ERO1B ESRRG EXT1 FABP5 FAM135B FAM181B FAM193B FAM78B FAM9B FBXL7 FBXO33 FMOD FOXA1 FRMD3 FRRS1 FSTL5 GABRG2 GADD45A GALR1 GASK1B GBE1 GDF6 GLI2 GNS GPC5 GPD2 GPR156 GRIK4 GRM8 GRPR GSTO1 GUCY2F GYPB GYPC HACD2 HGF HHAT HHIPL2 HLX HMCN1 HNF4G HNMT HS3ST4 HSF2 IDNK IFRD1 IMMP2L ITK IVNS1ABP JAG1 JAZF1 JRKL KAT2A KCNT2 KCNV1 KLHL1 L3MBTL3 LGR5 LIN7C LIX1 LMX1A LRATD2 LRBA LRFN5 LRP12 LRP1B LRRC69 LRRIQ3 LRRTM1 LSMEM1 LY96 MACROD2 MAGI2 MAP2K4 MAP2K5 MAP2K6 MBD2 MBL2 MCM6 MCTP2 MECOM MED13L MED30 MIER2 MINPP1 MISO1 MMP16 MTDH MYCBP2 MYL10 MYO16 NAA50 NALF1 NCAM2 NCKAP1 NDRG1 NECAB1 NEGR1 NETO1 NFIA NKAIN2 NLGN4X NOVA1 NR3C2 NR5A2 NR6A1 NRF1 NRG1 NRG3 NRIP1 NUP35 NXPH1 NXPH2 ONECUT3 OPA1 OR2T2 OR8B3 OR8B8 ORAI2 PACRG PAG1 PANK1 PBX1 PCDH15 PCDH20 PCDH7 PCLO PDE1C PDE5A PELI1 PEX2 PGR PIK3CG PKIA PLCL1 PLPP1 PLSCR2 PLXNA2 PM20D1 PNPT1 POLR3G POM121L12 POT1 POU2F1 PPFIA1 PPP1R12B PPP1R17 PPP1R3A PPP2R5A PRKAR2B PRKN PROX1 PRR20A PRSS35 PSTPIP2 PTPRR PTPRU PTPRZ1 QKI RABGAP1L RAD54B RALYL RASEF RBM33 RBMS1 REC8 REEP3 RFC1 RGS18 RGS22 RIF1 RIMS2 RIOK2 RIPK2 RNF111 RNF19A RPL26L1 RPRM RUNX1T1 SAMD12 SAMD5 SAMTOR SARAF SCIN SCN5A SDC2 SEMA3D SEPTIN7 SGCD SGCG SH3GL2 SI SLC16A12 SLC30A7 SLC35F1 SLC5A11 SLC60A1 SLCO3A1 SLCO6A1 SLITRK2 SLITRK3 SLITRK5 SLITRK6 SMAD2 SMIM21 SNAI2 SOD3 SORCS1 SOX17 SP4 SPATA13 SPATS1 SPATS2 SPP2 STAC STIM2 STK39 STX7 STXBP3 STXBP5L SUPT20H SYBU SYT13 SYT4 TAAR8 TARM1 TBK1 TBL1XR1 TBL2 TBX20 TENM2 TENM4 TENT5A TES THSD7B TIMM21 TLCD5 TLE1 TLE3 TMEM106B TMEM132C TMEM168 TMEM68 TMEM74 TMPRSS15 TMPRSS2 TNFRSF11B TNS3 TP53 TRIB1 TRPS1 TSC22D2 TSPAN8 TTC17 TTC28 UBE3D UGCG ULK4 UQCRB USH2A VIRMA VWC2 WNT3A WWP1 XKR4 XPNPEP1 XPR1 ZBTB17 ZC3H12A ZC3HC1 ZHX2 ZIC1 ZNF33B ZNF407 ZNF703 ZNF716 ZNF800 ZWINT

Column: NIHMS257464-supplement-2.xlsx-TABLE_S7-Supplementary_Table_S7
Genes (16): CACNA1D CADM2 CHD1 CSMD3 EDIL3 EIF3H ERG LRBA MAGI2 NEGR1 PTEN RABGAP1L RIMS1 STXBP5L TMPRSS2 TTC17

Column: NIHMS257464-supplement-2.xlsx-TABLE_S7-Unnamed_12
Genes (27): ABRA CACNA1D CADM2 CDH10 CENPL CHD1 CSMD3 DCLK2 EBAG9 EDIL3 ERG GPR156 KCNV1 LRBA LRRC4C MAGI2 MIS18A NEGR1 PTEN RABGAP1L RIMS1 SLC26A7 SLC6A20 STXBP5L THRAP3 TTC17 ZC3H12A

Column: NIHMS257464-supplement-2.xlsx-TABLE_S7-Unnamed_14
Genes (28): CACNA1D CADM2 CETN3 CHD1 CSMD3 EDEM3 EDIL3 EIF3H EN2 ERG FAM135B FAM181B FSTL5 JAZF1 LRATD2 LRBA MAGI2 NEGR1 PANK1 PPP2R5A PRSS35 RABGAP1L STXBP5L TENT5A TMPRSS2 TRPS1 TSC22D2 TTC17
